Paper: PMC11076570
Gene lists read by software from the paper's tables and supplementary files (Rummagene). Names were converted to human gene symbols, whatever the organism studied; row order is not kept.

Column: 41467_2024_48249_MOESM1_ESM.pdf-30-Unnamed_0
Genes (5): ATP5PF, F2, F3, F5, F7
